Source: Rummagene, which extracts columns of genes from supplementary tables. Genes are given as human symbols even where the study used another organism, and not in the table's order.

Genes (412): EDN3, TUBGCP5, FRMD3, LHFPL3, CCDC92, SLC22A17, RAB6A, DIP2C, AHSA1, CCDC120, RAB35, LASP1NB, BTBD6, RAB37, SRPK2, RSPO2, LMO7, RNF139, PHYHIPL, TRIM66, TBC1D25, FAM110A, WIZ, NSMAF, PLD3, KCNC3, PABIR1, KICS2, NAA20, SRXN1, UNC13C, PHLPP2, DLG2, ZNF711, STS, ZNF324B, TNPO2, CEP170B, LBHD2, HTR7, ANKRD26, NR4A3, ZNF675, GOLGA8H, PYCR3, GSTO2, MMP15, PDPK1, APLP2, SREBF2, ADAMTSL2, NIPSNAP3B, MAN1B1, DACT3, PIWIL4, GARIN5A, MICAL2, TP53RK, TMEM250, RBP4, KRT86, AMN, SPRYD4, FBXW2, TPSB2, CACNA1G, PPP1CA, SMIM10L2A, CD82, LCTL, SYNGR4, KNDC1, CALR, APBA1, TUSC3, EXOSC1, ASPDH, TEX29, XKR9, PRR15L, VAPB, LRTM2, KLC2, CSMD3, KCNK4, HOMER2, PLPPR3, GNAO1, PANX2, RBM20, NPIPA9, ZC4H2, CYP27B1, SLITRK5, INO80C, CBX6, TMEM178B, CCNY, CLTC, CKMT1B, FOXJ2, TIMM8A, LRRN3, GPATCH1, NETO1, DLG3, RNF208, XBP1, TTC9B, PCNT, BAAT, BTBD1, PPP4R4, IL34, MANSC1, VPS37A, CCAR2, ARL2BP, ZNF28, DDA1, DRG1, LDOC1, PRMT8, YPEL2, PPP1R12C, PRMT1, TOM1, PSPN, CEP76, ZNF682, NLGN2, SPMIP1, DENND6B, CANT1, AKAP5, NMT1, SIK2, KRT81, SLC27A4, TRHDE, NRG4, TUBB4B, DNAJA3, TSPAN18, NOL4, SEZ6L2, PRPS2, CABP1, NEURL4, STRBP, ELK3, SLC1A6, RTL1, PRDM10, ARHGAP32, POLR1E, SIRAL2, CACNG8, FBXW5, AASDHPPT, ATF5, RNF157, YPEL1, CDS2, PUS1, ZNF529, ZNF626, KIF5A, GAL3ST3, CCIN, SFXN2, TUBB4A, SUMO3, SERGEF, JKAMP, OPTN, TBC1D3L, ELK1, ZFTA, ADNP2, SEC61A2, RNF26, CDYL2, MAGEE1, UTP4, ZNF134, TMEM143, MAZ, AKAP8, MCMDC2, IDS, ZNF574, NOS1, FAM24B, CABYR, ARK2C, H2AJ, CNTN5, LRRC37A3, WNT11, SMC2, SPRED1, HRH3, CATSPERZ, NBEA, NOL6, C14orf132, RGS6, DOC2A, SYNJ1, SLC39A9, TBC1D31, MAPK3, NF2, KCNH3, POR, PEX26, ADAD2, CUL1, SMNDC1, NUMBL, DDX25, ZDHHC5, NEFL, PEAK1, DAAM1, ARHGDIG, RASGRP1, SPTB, ANKS1B, DDN, ST8SIA3, TMOD1, PPP1R1A, AHNAK2, SUGP2, SMIM17, CCDC6, CNKSR2, CCDC25, DHX40, NAPB, RNF152, ESYT1, RFK, PROSER3, PPP1R9B, TTC36, DGCR6, BCAS3, SYT7, BICDL1, B3GAT1, ZNF223, DDX28, RHBDL3, PSMC4, LRRC36, RAD21, FAM171A1, MAP3K14, KAZALD1, BMAL2, TCEA2, TSLIG3B, PLEKHA2, PFKM, MPP2, MED6, ABHD12B, U2AF1, CACUL1, MN1, CEMIP, NOS2, SACK1G, ASTN2, NUTM2E, MASTL, COL2A1, SPOP, SCAI, MRTFB, RFPL2, KCNJ11, AP1G2, PDCD2L, GNG13, CAMK2B, ZNF329, TAMALIN, TMPRSS9, ZMYND19, PIF1, GLT1D1, TP53BP1, FANCA, MYPOP, SBNO1, CCKBR, RANGRF, SLC35F2, SPHK2, TUBG1, FAM234B, KISS1R, CDCA5, SMKR1, AP4S1, BOLA2, PCBP3, CHAMP1, HPRT1, MISP, VAMP1, SYNDIG1L, GPI, UBE2G1, MAPRE2, USP2, TXNRD1, NPM2, GRIN2B, POP1, KLLN, NOG, FRY, ELAVL1, GID4, MAP2K1, GGNBP2, NLRC3, TMEM8B, TRIM37, TMED8, USP25, ACBD4, ZSCAN5B, WDR25, TRPV6, NTHL1, SC5D, MAL2, XK, SQLE, SLC27A2, TCEAL1, MYZAP, PTGES3L, APOOL, AIFM2, PPFIA2, PRAG1, ASIC1, ZNF512B, DKK3, CAPRIN2, KPNA2, GNB5, GAD2, NUDT15, CELF5, MUC6, BTBD18, TERF2, JMJD6, CX3CL1, GEMIN7, EPB41L1, PPM1E, PCDH20, ANKRD54, SYP, RTBDN, ALDH1B1, ATL1, NUP93, SEPTIN6, CHST15, IGHMBP2, SPNS2, BAIAP2, CA10, DOK6, MZT1, ABTB3, GPRASP2, WDHD1, TTLL1, MAP3K10, ECPAS, PIWIL2, DYRK1B, AGAP2, EPN1, TM6SF2, MESP1, NTRK3, DPCD, PPFIA3, FAM163B, KL, ZNF239, ZNF839, ZFP64, ZNF48, NR4A1, DEPDC5, ST8SIA1, PAK1, GRIA3, IFNAR1
Column: elife-70779-fig8-data2.xlsx-Raw_enrichment_results-Unnamed_56
Caption: of the adjusted p-value of each term. See also Figure 8—source data 1 and **Figure 8—source data 2**  Enrichment results of the genes in the consensus module (colored ‘turquoise’)

Genes (406): AAGAB, NDEL1, TUBG2, CSNK2A2, PRPSAP1, NRIP3, NFE2L1, PTRH2, HROB, GCNT1, ZNF468, APLP2, DAGLA, TSPAN18, TBC1D10C, ENTPD6, RNF41, GATC, CACNB1, MTHFD1, OAT, PIGS, CCIN, STRN4, CCDC6, CYTH2, UBE2I, CLTC, MRM1, ASB8, PPME1, COL6A1, TCF20, PUS7, KLHL33, GPI, SRP54, CHODL, PFKM, CA8, WDR45, EGLN2, PANK1, NBEA, SYNGR4, PRDM10, BIRC2, C2CD5, TUBA1B, GRIK4, NDN, RIMBP2, RASGRP1, SLC35F4, TUBGCP2, ESRRA, ZNF365, CLTCL1, GDPGP1, CHRNA7, SAMD10, DDX55, FGF13, PVR, C15orf61, H4C16, NUDCD3, FBXO10, NIN, CDC123, C2CD4C, ZNF66, BEX1, FGF17, SLC39A14, FLYWCH1, KCNC3, CDON, ANKRD26, FNDC3A, EIF4ENIF1, SQLE, PRPF40B, ESYT1, YWHAH, ANO4, SEC16A, DNAJC28, KLHL1, ELP3, ABCC8, AKAP8, PDCD2L, DUSP5, ARL2BP, GDPD1, PLPPR3, LRRC20, DMXL2, TOLLIP, IDH3A, STX17, TMEM120A, NCBP1, SLC35G1, XYLT2, ALKBH8, KPTN, MBOAT7, PROSER3, INO80C, C17orf75, CBX7, SENP3, FAM110A, SLC29A2, DBH, CCDC86, SMARCD1, MICAL2, GALNT9, MARCHF9, ZFP91, ZNF675, FAM131B, NSF, MCOLN1, MICU3, EID3, SPINDOC, ZNF711, HSPA14, DSN1, DOCK4, SCAF1, CYP24A1, FSIP1, PSMD7, SLC9A6, ARSG, AZU1, JAG2, DISP2, AQP11, GLE1, KSR2, ZNF786, SOHLH2, AP2A1, ACBD4, NAPB, MTMR7, PPP6R1, GPX2, NIP7, SPIRE2, UBE2O, CFAP20, MYO5A, AGK, ZMYM3, NECAP1, MFSD11, SORCS1, MAPK3, SAMD15, DCAF4, DGKE, ESRP2, LTBP2, PGK1, TLNRD1, STRC, ZNF821, ASPDH, TPCN2, SULT1A4, KRT8, GNE, KLHL42, SPTY2D1, TUNAR, YPEL2, ZNF544, AARS1, TNPO3, GARIN5A, UTP23, DYNLT3, KLHL34, NEDD4L, ZNF839, FADS6, LRFN3, KLHL13, PPP1R37, ZNF835, UNC119B, NLK, GNAS, LRRC4B, MAGEC3, IQSEC3, XPOT, HSPA5, TM6SF1, GID8, TTLL12, DET1, BORCS5, MEAK7, ANKRD2, DENND1A, ZNF248, SLC6A15, AS3MT, RAB14, PIGQ, RAD23B, UPF3B, ALKBH1, BTBD1, ZNF317, EYA1, BABAM1, AHNAK2, AARD, PARP11, CCN3, RAD23A, CACNA1B, KL, ALDOB, MYCBP2, CERK, GRIN1, NIPAL2, SHROOM2, LIPG, SYN3, GLRA2, FSCN2, SULF2, BTBD10, TRAF3, MINK1, KCTD13, AP1G2, TRIM3, GNG7, SEZ6L2, GDE1, TNFRSF11A, ADAM9, NPM3, HLF, TRIM32, LOC102724594, TSLIG3B, SEH1L, KREMEN1, ANXA11, WASHC5, KRT86, MAP1A, TUBA8, CENPN, PTER, CCNP, XIAP, ARMC6, LSM14B, PIANP, VSTM2B, BIN3, XKR9, SYTL2, DENND5B, UBQLN1, FARSA, TTC9B, CX3CL1, F7, SESN3, KCNC2, ZNF780B, ZNF154, SLC35C1, ATP23, UBE2H, RTL1, ZNF667, AMFR, POLR2C, GNAZ, GSKIP, KIF11, CACNA1H, GLS2, PARN, ADRA2A, GTPBP3, DEDD2, MAMDC2, TRAP1, CABP7, BMP4, SIX4, CFAP410, PIP4K2C, TRMT61A, TMEM25, LBHD2, ZNF48, TMEM121B, ADAMTS8, MASTL, RSPO4, ZNF521, AKAP1, SLC39A6, ZNF623, RASD2, IGFBPL1, TRMT6, WSCD2, C11orf87, PCSK1N, PPP1R3F, DBP, RBFA, CAPN5, ZNHIT2, HSD11B2, TMEM266, SLC16A8, NR4A1, HIPK4, NLGN2, GNG10, PRSS3, KCTD2, CACNA1C, SPPL3, TMEM65, FZR1, TUBB4B, CD99L2, SAMD14, PPP5C, POLR2E, ZNF582, RGS6, PRRT2, SF3B2, FDXACB1, APBA1, DCT, EIF3A, CILP2, CDIP1, WDR37, PLEKHD1, PKD1, SBF1, C10orf88, METTL2A, NIPSNAP3B, MAPRE2, LDOC1, ARMCX2, RAB18, USP22, UCHL3, TMEM74, TLN2, CDK17, NSMF, CRIP2, ZNF324, SORL1, RASL10A, MAPK8IP2, VAT1, CA10, FBXL19, PNMA2, RBFOX3, B9D2, PTGR3, OR13A1, BMAL1, GSG1, SLC25A41, EPS15L1, HACD3, BTRC, SPNS2, MYO15A, CHM, FAM163B, MFHAS1, HEXIM2, GPR179, CARMIL3, FTSJ1
Column: elife-70779-fig8-data2.xlsx-Raw_enrichment_results-Unnamed_57
Caption: of the adjusted p-value of each term. See also Figure 8—source data 1 and **Figure 8—source data 2**  Enrichment results of the genes in the consensus module (colored ‘turquoise’)

Genes (407): MORN4, PRPH, SPATC1L, ZNF707, TAS2R4, ANKS1B, CBARP, RNF41, STAC2, ZC3HC1, GRK5, PRKAR2B, ARHGEF25, SEZ6L2, MTMR4, INSM2, NBEA, KCNG2, CPEB1, XPNPEP1, DMTN, PROSER3, ALDOC, BMAL1, CYTH2, ZSCAN2, CLCN5, RERG, TCAF1, ADCY9, TPM1, ZNF430, DACH1, FKRP, KIF20B, OPCML, UBE2I, ZP1, EPN3, HSP90AA1, B9D2, APPBP2, CALM3, SLC38A8, FKBP4, ZW10, RCOR2, GOT2, SNPH, CDK5R1, JPH4, CAMSAP3, NOPCHAP1, TMEM191B, ZBTB25, OBI1, CSRNP2, SSTR2, CCAR2, PACS1, KCNC1, TCEA2, BRSK2, RAB37, GART, RNF208, MAPK3, CCDC86, KCTD1, ZNF814, DCAF12L2, SYNGR1, INVS, PIP4K2B, PDGFD, ZNF689, TXNDC16, RNF139, NOMO1, FAIM2, KRTAP5-7, FBXL14, KRT18, ACY3, PTHLH, PRUNE2, KLK5, MYZAP, ZSCAN1, RAD23B, RNMT, P4HA3, TBC1D31, NHSL2, UNC119B, MAZ, ERVK3-1, NPIPB12, JPT1, NKX1-2, PSMD7, TBCEL, ZFAND5, TP53I11, RASGRP1, ALOX15, MAGEC3, AZU1, UGCG, SLC35F2, KCNJ4, NDFIP2, CORO2A, ME3, ZNF426, MAP3K10, SMPX, PABPC1L2A, ALKBH5, ASMTL, MAP2K1, MFSD12, DOK6, FZD3, GRIK1, GNS, C15orf61, MESP2, DOK4, SLC35E1, RAB26, RDH13, FAHD1, TEDC1, CAPN1, GRP, PCNT, FOXP2, JMJD6, AKAP1, LDAF1, PRMT1, ADAMTS8, CLPTM1, TOMM5, CLTC, SOCS7, SLC25A42, CCDC157, MRPL10, POLR1E, RBM20, PLA2G15, CKMT1A, SPTBN4, MASTL, M6PR, SCG5, GLG1, GARIN5A, STRIP2, PARPBP, WDR44, RAD23A, ZNF25, AREL1, ARFIP2, STX1B, C12orf43, ZFYVE1, ALKBH1, SRRM3, HS6ST3, ZNF382, MMD, XYLT2, ATP6AP2, ARMH4, PDCD2L, DNAJA4, NNAT, SS18L1, RAD21, NACC1, TMEM74B, NPAS4, CRY2, NRIP1, TMUB2, SPTAN1, NSMF, TRPM2, FAM133A, CA12, MAMDC2, EGR3, GPR176, SLC8A3, CDKN1B, RAB15, ZDHHC2, SPRN, NUDT4, TAC3, ABHD8, CCDC177, MAB21L1, SGSM1, ANO1, CTCF, ZNF774, TMED6, WASHC5, RFPL2, TAFA2, ARMCX5, SIPA1L3, CA11, BCAT1, MAP1S, WDR5, BECN1, C19orf12, EDN3, TRIB1, MSC, BTBD10, CCDC92, PYGB, TLL2, WAC, TCF25, PNPLA7, SYT1, SLITRK4, DPCD, CYGB, FHL1, JAG2, PTGIS, PIP4P1, GCH1, RASD2, ZNF365, NRXN2, ZNF559-ZNF177, NDRG4, ZFP28, ALG12, ZNF574, SHC2, KNSTRN, CHST15, C1QL3, ZNF667, CCDC184, AMN, RNF215, FEN1, DPYSL2, PRKCG, CA4, ZNF473, PIM2, C14orf132, TMX4, IDH3A, BRI3BP, RPUSD4, KCTD14, OGFOD1, POLR2C, MTMR9, ZSWIM9, PBX3, NUDT14, CCNA1, SYAP1, NLK, UBE2Z, VRK1, EXOC6, TK1, FMNL1, SART3, LEO1, LRRC4B, DAB2IP, ZMAT4, DIAPH2, CCNE1, PNMA3, POLR2A, SPPL3, ARCN1, HLF, PNPLA3, MYH10, GALR1, C11orf58, PTGES3, ARMH3, R3HDM4, ZNF48, PACSIN2, CALB2, GNB1L, PPIP5K1, REXO5, CORO2B, OGDH, NMT2, ZBTB45, PAK1, IPO7, APLP2, POLE, RAB40C, CDHR1, ABITRAM, SHANK3, PISD, SLC39A6, CHRNA4, ARVCF, EGR2, ACE, CDC50B, PTRH2, ASB8, LTBP4, WIZ, SPOCK2, DIPK1B, TRAF3, HSPA8, SHBG, SEL1L, PVALB, KCTD2, NBR1, DCUN1D2, ARHGAP20, CYP27B1, TAOK3, C17orf107, RNF20, KIAA0513, MBD1, CBX8, LMTK3, EIF5, NUDCD1, NKPD1, WASHC2C, DCAF11, DBH, CRB3, MOCOS, KCTD13, KRT8, CLVS1, MGRN1, UBE2R2, BAG5, AMN1, TUBB8, CAMK1D, CCND2, SNURF, PTMS, SLC35A2, RNASEH2B, RPS6KA6, MMP17, VTI1A, MSL3, TCEAL1, NEFH, THOP1, HEXIM1, VPS26B, EXT1, ZNF682, LHX2, TMEM255A, PDGFRL, AURKA, H4C16, ZNF425, KCNS2, CNNM2, PFKP, PLD3, LRFN3, BRINP1, KREMEN2, PEG3, BIRC2, RMI1, ARHGDIA, ZNF526, KLK10, PTPN5, CNTNAP3, TMEM97, SYP
Column: elife-70779-fig8-data2.xlsx-Raw_enrichment_results-Unnamed_58
Caption: of the adjusted p-value of each term. See also Figure 8—source data 1 and **Figure 8—source data 2**  Enrichment results of the genes in the consensus module (colored ‘turquoise’)

Genes (407): INTS5, NAB2, PPM1E, C12orf43, EIF2AK4, SUPT16H, ASPDH, LHX6, EEF1A2, NAGPA, VRK1, TIMP2, INA, RORA, SLC7A6, ZSCAN18, SYCE1, GAS6, RAP2A, NRIP2, ASIC1, ADAM21, SLC25A15, CLDN6, GAL, GGH, ZNF821, BLTP3B, GPRASP1, FBXL19, CACNA1G, SLC25A45, SQLE, SYT3, BBIP1, MTHFD1, ARHGAP36, KLK10, SIK2, NUDT10, GSK3A, AFF2, C11orf71, ZMIZ2, ZNF556, PALM, PRIM1, ZNF33A, NUDT18, NEIL2, DDA1, SPRYD3, THOC5, OPCML, ESCO1, FRMPD4, CAMKK2, SLC35E1, OTUB1, GLTPD2, EPHB6, COL5A1, NCR3LG1, PRRT2, FGF13, INPP5F, UNKL, PROSER3, EPN3, DISP2, TLK2, GINS1, IDS, AQP11, TRMT61A, SRPRA, KCTD13, TM9SF3, NPTXR, SRRM4, ZMYND19, CHRNA5, SAMM50, CCDC184, COG5, ZNF426, ALKBH6, OAT, PNMA6A, GPR137C, CARMIL3, PPM1H, NOG, LDAF1, FDX2, BLOC1S3, DOP1B, MMD, LRRC4B, ELFN2, KATNB1, LIN7A, GRK3, THRSP, GABBR2, ZNF304, HTR7, METTL1, POU6F1, GRIA4, CHD3, EGR2, CA12, TRMT2B, SCML2, TTC9B, FSIP1, C2CD4C, AP3B2, PPP1R3F, RNF121, PRPF19, APPBP2, GOT2, ZNF592, CFAP119, PCDH19, USB1, CAMTA2, H2AJ, ZFAND5, TRIB1, TBC1D30, RHBDL1, VPS26B, P3H3, SMKR1, RALGPS1, TM7SF3, PKD1, IPO4, TECTA, DPF1, AACS, FLRT2, CYRIB, SYT4, TANGO2, LRIT2, MZT1, STMN4, RAB18, CLMP, VSTM2L, KLHDC10, STAU2, SUMO3, LTBP4, DACT3, CACNB3, CLEC4G, TMEM229B, SLITRK1, SUSD1, SLC5A3, MC1R, GRM5, ARL2BP, RHOBTB2, PGAM5, DDX10, SEC14L4, TUBB4B, USP25, PRKACA, KBTBD3, MGAT3, PITRM1, MAZ, CARMIL2, KRTAP5-7, CBX4, TMEM245, NEUROD2, LASP1NB, SAMD12, LOC102724594, UBAP2, DCC, GLS2, BICD1, PCNT, TPK1, HACD1, PLCXD1, ZNF875, MAPK6, TRIM35, CASK, PDK3, GLG1, CA4, TMEM65, PWWP3A, HERC1, TOM1, AMN, MPP3, MOV10L1, ZCCHC3, TMEFF1, IGLON5, PTGES3L, ALG11, SMNDC1, NELL1, CCDC3, CBARP, GRIA3, FGF8, VPS13A, FBXO31, PIK3R2, AARD, GABARAPL1, MOCOS, UTP23, FUT1, SP6, NOB1, CSTF1, UPK2, CYP26A1, HIPK4, CORO7, ZNF398, SOHLH2, NT5DC3, WDR76, LRFN3, C9orf40, ATRNL1, GRIPAP1, TSHZ3, HRH3, KCTD2, NUDT14, FAM117A, PLCB4, TRIM69, CRYM, ARVCF, GLB1L3, ABRAXAS2, TJP3, PELI3, DHRS13, SLC66A2, NRBF2, FOXRED2, SYNDIG1L, PRSS8, FAM234B, EXOSC3, SPTB, CACNA1C, ARSF, PPP1R12C, LCN15, ZNF626, GARIN5A, CBLN2, KRT18, GDPGP1, MBTPS1, BAHD1, TMEM132E, YWHAZ, GRINA, TBC1D13, NIPA2, CACNA1F, KRAS, MET, VMA12, SULT2B1, ATXN7L3, HPS6, WDR5, MICU1, BCL11B, CCNY, ZNF714, DGCR2, RCVRN, MAP3K14, RNF157, EXTL3, ZMYND11, RCCD1, CYSRT1, SORL1, GRIN2D, FBXO10, ABITRAM, MIEF2, TMEM185A, POLRMT, ZNF48, NPAS1, EPX, CPT1C, LSM14B, PTPRO, ESRRB, BCAS3, PPP1R13B, GRIN3A, JPT1, SLC16A2, ZNRF1, CTR9, NKX6-3, KIF23, KCNH3, CUL2, SIRPA, WDHD1, SLITRK5, NRXN3, ACOT4, CCNE1, EIF2S1, DOC2A, RNF152, SENP3, DUSP8, SLC8A3, MED16, GLA, FHOD3, PGM2L1, SMIM17, TTLL1, ZNF470, TUBB4A, HUNK, DAAM1, FAM171A1, MGAT5B, COPB1, SEPTIN6, DNAJA4, AGAP4, SPTY2D1, FBXW2, KCNH6, IER2, GLCE, RALGAPA1, CSNK1D, BORCS8, TIGAR, SCAI, ZSCAN22, PRDM11, CACNG8, MAPK8IP1, HEXIM2, EGR3, DOK4, LPCAT4, CASKIN1, RASGRP2, VPS37A, SNPH, UNC119, IL17RA, SENP8, LPL, YWHAG, TPX2, LCTL, MAGEE1, PAFAH1B3, CDH8, ULK1, GAREM1, NTN4, CORO1C, GEMIN7, PNPLA7, JMJD6, PDXDC1, TIMM10B, PIP4K2B, ADNP, CCDC91, KLC2, MED26, BTBD6, C12orf75, NUMBL, EIF5, GABRB3, PI4K2A, AGTPBP1
Column: elife-70779-fig8-data2.xlsx-Raw_enrichment_results-Unnamed_59
Caption: of the adjusted p-value of each term. See also Figure 8—source data 1 and **Figure 8—source data 2**  Enrichment results of the genes in the consensus module (colored ‘turquoise’)

Genes (405): MCF2, IL34, DCAF10, ZNF714, SLC9A7, ANKRD27, EXOC3L2, MARK4, KRTAP5-8, FDXACB1, ZNF382, UTP14C, GGNBP2, WASHC5, RAE1, GID8, SHANK1, IGSF22, GABRA5, UBASH3B, B3GAT1, AASDHPPT, DGKE, ESRRB, CRABP1, ZNF77, UBE2Z, NOG, ZSWIM4, OXGR1, ARID3C, DUOX2, TUBB3, CNTNAP2, GRIN2B, SEZ6L, GFRA1, GNG13, STIP1, APPBP2, RNF34, MFSD11, C19orf12, ARG2, TRPV6, TOMM5, PDCD11, CLCN7, KIF23, PRPF40B, CA10, WIF1, ANO5, FAM86B1, SPRYD3, ABTB3, ALOX12B, CIC, PARVB, ANKRD16, SPHK2, KRTAP5-1, CDKL5, ACE, TDRD9, CANT1, CBX7, DAPK1, DEPDC5, PRPSAP1, ZFP3, CATSPERG, CX3CL1, GIT1, PARD6A, ACTR6, MSANTD4, TMEM132C, GPHN, PRRT2, KLHL33, CCDC120, MBD2, TMEM121B, ZNF540, PHYHIP, LRRC37A, BMS1, SHOC2, ZMYND19, TMEM132A, IPO5, ANKLE2, ADAM21, CACNA1I, PANX1, RNF139, UBE2H, GRAMD1B, PEG3, METTL2A, BCL2L10, EVPL, PLK5, HSPA5, DGKH, C15orf61, PTK2B, ASAP1, SMC2, PLXDC1, NIPSNAP1, KATNB1, GPR176, CDH7, TRMT61A, PSMD7, ARMCX3, NXPH4, RTN4R, SPTBN4, ZBTB25, ZCCHC18, NSMF, PRPS2, CHMP7, RUNDC1, CCDC183, CYTH2, ZP3, AP2A1, RAB14, SHFL, PKP2, NUMBL, NRIP1, AMDHD1, ZNF544, MEST, ZSWIM9, IL11, KITLG, CSTF2, LBHD1, MCU, EIF5, TLE4, TANC2, TSPAN9, NOL4, B9D2, BRMS1L, COL5A1, TANGO2, CACNB3, TUBB4B, ALDOC, ZNF584, TMEM38A, MCTS2, MBOAT7, IDS, TVP23B, RAD21, MMP21, GTPBP3, SMIM17, LRFN3, RAB26, MCAT, FOXRED1, NKX1-2, CCSER2, CYP46A1, UPF3B, GNPNAT1, SMPD3, EEF2K, NR4A3, ANKRD54, ZNF706, MAL2, MAGEL2, PDE4C, CSNK1G1, FRRS1L, ATP23, BEAN1, TACC2, TMTC1, C17orf107, MLST8, SLC25A15, USB1, BUB1B, WAC, ALG8, CFAP119, BBC3, TESMIN, KICS2, STXBP1, MIS18A, NSDHL, CCDC32, TULP2, GALC, ZNF213, ZFP1, FGF22, TTC8, SHC2, SLIT1, CRIP2, VSIG10L, OLFM1, SCYL1, TLCD3B, SS18L1, CNIH2, PGK1, EXT1, BHLHE22, DUSP5, PRR19, AKAP8, ZSCAN2, CACNA1B, DIP2C, PTGES3, CD99L2, MEAK7, MATK, LRRC4B, GPRIN2, ADARB1, ACVR1B, NMT1, CCNY, LASP1, OPTN, PARP6, CARM1, TMEM229B, TM7SF3, ZNF774, RHOBTB2, ASMTL, MCOLN1, ARMCX1, GALR1, APP, KLHL42, TLN2, ELFN2, JPH3, ZNF248, SMARCD1, RIC3, MAP3K14, NUDT11, BMERB1, ZNF493, CALCA, KCNA1, IRF2BPL, ST8SIA5, JKAMP, C2CD5, DBP, SCX, DPP3, DOLK, MMP15, HPRT1, SETBP1, ARF3, TRIM35, MISP, RIT2, IGFBP6, MEIS2, ADNP2, SAMD10, SLC35E4, UBE2W, MAP4K2, CADM1, BCAP29, TAC3, ZNF410, GRB2, KCNG1, TRIM69, CAMKK2, CCNA1, KAT7, MPP2, CHAF1B, ANKEF1, TUBA8, PUS1, BCAS3, SEPTIN5, TRIM37, TM9SF4, ENO2, XIAP, PDE2A, NOP56, ARMH4, RBM18, BICDL1, ANK1, SYT13, ALPK3, ATP6V1B2, CDIP1, SKIDA1, CCDC47, SLC37A4, MINDY3, STX1B, ALG1, PANX2, PLEKHA5, SCARB1, PNCK, PLPPR1, CACNA1G, VPS26B, PURB, INSC, NRSN2, LRRTM3, HSP90B1, LBHD2, CHRDL2, DGKZ, RAB2B, SVOP, SLC35D4, B4GALNT1, TMC2, SHROOM2, UCHL3, MED6, CAPZA2, TBC1D16, DZIP1, PRSS36, ATOH7, KIF11, AVPI1, NPM3, HERC1, PPRC1, APC2, ZNG1F, NEXMIF, GPRASP2, TMEM245, BCL11B, MSL1, AGAP2, RAB40B, EFNB3, DUSP4, TTI1, KCNJ11, RBP4, VPS33B, MTMR7, POLR2E, ZNF134, CLCN5, BTBD6, ZNF777, CARNMT1, ARHGAP20, SIM2, PDZD9, CDIPT, EIF4G2, FKBP4, XK, ERVK3-1, CYRIB, GMPR2, CHRNA3, GLB1L2, KANSL2, RIC8A, UNC119, RASD2, PPP1R13B, USP27X, PRR36, KCTD17, SENP8, INIP, SC5D, GAS7, CPNE6, BORCS5
Column: elife-70779-fig8-data2.xlsx-Raw_enrichment_results-Unnamed_60
Caption: of the adjusted p-value of each term. See also Figure 8—source data 1 and **Figure 8—source data 2**  Enrichment results of the genes in the consensus module (colored ‘turquoise’)

Genes (405): PTPN5, METTL22, EGLN2, VAPB, ZNF628, KDM2B, PPP1R1A, SIAE, ARHGEF17, PPEF1, KBTBD3, ERC1, KCNG2, ATG13, LRRC37B, ATCAY, ZNF263, NMRK1, ADAMTS5, MACROD2, PIWIL4, ZNF28, PIWIL2, LRRC37A2, LSM12, YWHAH, LMO1, SHANK1, KCNH6, CLTRN, VAT1L, CD6, FBXL19, GLT8D2, RBFOX3, CYB561, GABRB3, TMEM70, ITGA3, PLK5, TLE6, EFNA2, INSC, PPP2R5B, ZNF540, PPP1R3F, DGKE, VPS51, KIF21A, PAFAH1B3, TPM1, ATOH7, ZNF875, SLC2A14, KRTAP5-9, SLC32A1, LARP4B, KCNIP2, DRD2, PALM3, FDX2, TMEM145, DEF8, MARCHF9, AARD, RBFOX2, PIP4P1, CACNA2D1, NT5DC3, TAMALIN, ARVCF, HYOU1, CREBL2, DAB2IP, ASPHD2, TMTC1, SIRT3, CCN3, MTFMT, SLC25A15, ADSL, ZFP90, MEIS3, POLRMT, XPOT, FAM222B, NOP56, MAGED1, EVPL, STX17, JKAMP, XRRA1, CD99L2, TGM1, SIK2, BAAT, FHOD3, NLRP2, RPS6KA6, PEX26, ARMCX3, OSBP2, CDK16, MGRN1, BAG5, CMAS, SCRT1, CSNK2A2, ACTN1, SUGT1, NEDD4L, NXPH4, ARMCX2, MEGF8, CSNK1G1, NUDT4, LRRN4CL, FRRS1L, SSTR3, HLCS, HS6ST3, TRMT61A, ADAM12, KCNK4, SNX32, ALDH1B1, KLLN, SENP8, COMMD3, PLXDC1, CHRNA5, NARS2, DGCR2, KLK10, PABIR2, SMARCA1, PARP6, IGHMBP2, RPUSD2, PNPLA7, KCNA5, GALT, ZDHHC24, AP3M2, BABAM1, AFG2B, KAT7, MAPKAP1, ADAT1, CAMTA2, ZNF574, GSR, TDRD9, EML1, TGFBR3L, SPMIP5, TTC9, ABRAXAS2, PTER, YEATS4, RADX, COPG2, VAC14, RBBP7, ZNF416, SLC26A4, AGAP2, BCAT1, FAIM2, ZNRF1, DHX40, ZNF749, TIMM8A, CACNB1, KLHDC4, SLC16A7, SYT3, ZNF668, TMEM132D, IFITM10, RUSF1, IRF2BPL, ASPG, RTN1, CASKIN1, GPRASP3, CAMSAP1, EXOC6, RNF157, ZNF592, ASAP1, CRIP2, FAM86B2, ST7, NOLC1, BMP4, NTRK3, CACNA1B, SORD, TRIB3, ST6GALNAC6, UNC45A, DBP, SQLE, GATC, UBE2O, MAP2K4, ABCC1, WIZ, PSMC1, TBCD, CMTM1, EEF2K, HLF, UBE3B, CHRNA4, TCEA2, SYT15, PDZD4, TEDC1, TRIB1, TMX3, USB1, CAPRIN2, C1GALT1C1, EFR3A, MED21, CBX8, MAPK3, AKAP1, FANCF, KISS1R, KIAA0513, MAP2K5, LGI1, AKAP11, SYNGR1, KNSTRN, GGN, TMED3, ZNF615, HDHD2, NUDT10, NSMF, OLFM1, SEZ6L2, RAP2A, ZC3HC1, CRTC1, RHEBL1, CDR2, GNB5, MAL2, PRDM4, ARL4D, RBM20, PTPA, MAPT, ZNF154, BRI3BP, ELK3, LZTS1, BAHD1, ITFG2, B3GAT1, ENTPD4, USP25, AJM1, SHC2, CUL2, PITPNM3, TLK2, CACNA1H, FRAT1, NAB2, EPB41L4B, ZFP37, CSRNP2, CDK20, PCBP3, CHRNA2, TOX4, CCM2, MARK4, SV2B, DHRS11, MPHOSPH8, LHB, TAL2, FLOT2, GLB1L3, GID8, TMEM143, ATP2B3, DYRK1A, WIPF2, GALNT9, IGFBP6, STRBP, ABCC8, FKBP11, PGP, CUL1, LIN52, GALNT18, TDRD12, CTIF, ZNF25, CDIPT, FRMPD1, CIPC, SAMM50, REXO1, ENTREP2, HSPA14, CELF6, MAPK8IP3, EIF2S1, MAP1S, ZPR1, GMPR2, SLC25A16, ZNF208, FRMD3, LTBP4, CHMP7, HSPA8, TSHZ3, B4GAT1, DNAJC9, GDPD1, CALCOCO1, GUCY1A2, OCEL1, ADRA2A, ERCC2, MAP3K14, TIRAP, B9D1, PTPRO, LMO7, GABRQ, SBF1, ZNF132, MISP, RET, TMEM184B, KLHL22, SEC23A, DPF1, CACNB3, SPRED1, MMP15, ZNF746, SPTB, MYG1, THYN1, STK24, POLR2C, SLITRK4, SGSH, FBH1, STS, CABP7, NRSN2, ZNF74, MOV10L1, THAP11, ZFYVE27, PTPRA, SYT7, ARK2N, ZMYND11, SLC35C1, MTRF1, ALKBH6, CALHM1, GH1, ATP9A, YIPF2, TIMP2, DYNLT3, SYNJ1, SORL1, PDGFRL, HES7, KCNAB3, R3HDM2, PRMT8, KIF3B, SPATA7, GPATCH1, MED6, KLK5, FAM131B, AZIN1, NCR3LG1, CA11, RMC1, ATF5, CYP7B1, ZNF248, PTK2B, PLEKHA1, CAMSAP3
Column: elife-70779-fig8-data2.xlsx-Raw_enrichment_results-Unnamed_61
Caption: of the adjusted p-value of each term. See also Figure 8—source data 1 and **Figure 8—source data 2**  Enrichment results of the genes in the consensus module (colored ‘turquoise’)

Genes (402): CELF6, CDKN1B, SLC39A14, KIRREL3, DGCR6, QTGAL, TMED6, CELF2, UBASH3B, ALPK3, RAD23B, UNC119B, ZNF33A, CCDC106, CTSF, FAM110A, CBLN2, KLF16, ZNF575, PHF24, CYP2A6, ASB6, STX1B, TRIM66, FOXRED2, USP47, AMN1, SCARF2, NSF, GNS, TPSB2, ITGA3, FBXW5, ZNF786, MLST8, FOXJ2, RNF157, SLC66A2, SLC30A4, EXT1, CD27, CCDC25, RNF121, BABAM1, FBXO33, POLRMT, SFRP5, METTL15, CALB2, CDK17, MMD, VPS33A, POU6F1, POLR2E, USP11, DUSP14, CDT1, KCNJ4, FLOT2, DDX21, MYO5A, TSLIG3B, KCNQ2, PARP11, SLC25A16, PRR19, TLE5, KRABD3, CHST15, ZDHHC13, CORO2B, SNAPC2, COL6A1, SCN4B, SYNGR4, C11orf58, RTL8C, UNC45A, HPS6, ZDHHC22, RAD51, ELMOD1, SLC39A4, WDR88, TTC9C, BEX5, AASDHPPT, ZFP1, PBX3, NMT2, CORO1C, DNMT3B, CBX4, GTPBP3, MAP3K9, ZNF549, HACD3, RYR1, KCTD13, MBD1, PSMD13, CMTM4, ZMYND19, ELAC2, MPP3, PNPLA7, TIMM8A, LARGE1, EEF1A2, PSD3, PPM1H, TUBB8, GPX2, SLC29A2, TM7SF3, FRAT2, EIF1AD, SUGP2, TIMM29, GLB1L2, TTC39C, CSNK2A2, ALDOB, INVS, GCH1, ZBTB45, ELOVL3, ADGRL1, CLMP, PRC1, ENTPD4, POLR3E, FASTKD4, TTC7B, RACGAP1, SPIN1, IGFBPL1, ZNF324B, EFR3A, TRIB3, PHLDB3, INHBC, HSP90B1, BEGAIN, MINAR1, SEZ6, MAGED4B, CCT8, FLRT3, KCNC3, NEFM, TUBA1B, KCNMB4, ANKRD27, ZNF814, MYCBP2, RABGGTA, SLC35G1, KCNJ11, EARS2, WDR37, B9D2, TPBGL, UBQLN1, LRRC10B, ZFP3, MMP21, RBM11, PRKCG, ZNF382, CKAP5, NUMBL, DYM, KCNT1, DOK4, VWA8, PHLDA2, PCDH8, MAPK8IP1, DENND5B, APC2, ZNF540, TP53TG3D, CYP26A1, PLXNA4, MCMDC2, VPS11, CYB561, GLYR1, SLC25A25, DYRK1A, HCN4, TRMT2B, SLC25A17, CCN3, ZW10, MARCHF9, CBX8, TRIM37, TMEM250, POLR1G, POLE, ACE, PIK3R2, L1CAM, FBXL20, FUT1, TIGD7, PPP1R1A, MAPK8IP2, GABRQ, GLB1L3, PARVB, BAG5, GNAS, FAM168A, RAP2A, PPP1R16B, CACNB1, NEURL1, BMAL2, NIPA2, NRG1, CA12, WASHC5, TPCN2, EXOSC3, RNPS1, RBBP7, WNT5B, ZNF48, NSMCE3, PTPN20, RHNO1, KRT17, CCDC157, NR4A1, GCAT, DIP2C, TMEM186, MESP1, FAAP24, PSPC1, GFRA2, VAMP2, PNMA3, CYGB, TBC1D31, NXPH4, ZNG1E, RHOF, NUDT11, PDE1B, ARK2C, BAHD1, EDC4, TRMT9B, ST8SIA2, LSM8, RASGRF1, REM2, ERCC2, DEGS2, NRGN, TM9SF2, R3HDM2, DLD, CIPC, ALOX12B, MED31, SESN3, NOMO3, PTPRA, C19orf73, ZNF25, SLC26A11, SLC2A13, CALM1, OCRL, SLC47A1, MRPL42, GPRASP1, PARP6, FRMPD3, TENM4, GLA, TGM1, ZBTB7A, SYNDIG1L, SYNGR3, KLK10, TEDC1, IGLON5, PCLO, EIF4ENIF1, SLC8A2, MYG1, SPINT2, PNCK, ZNF248, SERGEF, PLPPR3, GABRG3, CATSPERZ, ZNF468, ZNF91, PDHA1, ASPG, PTF1A, LHX6, RPUSD2, MAP2K1, TDRD9, SIX4, CDYL2, GSK3A, OSTF1, TCAF1, KLHDC10, SHROOM2, SETBP1, SHANK1, PRDM15, CDCA5, INSYN2A, PYDC1, HROB, RHBDL3, CYRIB, AKAP1, BBIP1, YPEL2, SERP2, ZNHIT2, CSTF1, EID3, IPO5, GALR2, HSPA12A, IQSEC2, TTC9, PPP3CB, MGAT3, ST3GAL1, CCDC47, DAGLA, RAI2, ST8SIA1, KBTBD6, IQSEC3, PRPSAP1, ARF3, RASGEF1A, NDRG4, RTL8B, HACD1, RIMBP2, DENND1A, CLEC4G, DNAJC28, RDH13, EPB41L4B, PLEKHA5, ABHD8, GIT2, FDXACB1, TMEM179, VTI1A, JPH1, CHODL, AACS, ATP6AP2, ARVCF, KIF20B, MMP15, TULP2, SHANK3, ESYT1, ZIK1, TANGO2, TMEM229B, CANT1, GNRH2, CARM1, PTPN3, DUOX2, ATP23, ATP6V1C1, GALNT16, RNF152, RUSF1, SCN4A, FBXO31, AP1B1, PDK2, P2RX6, AFF2, BSPRY, PRPS1, PTRH2, SPIDR, ARL17A
Column: elife-70779-fig8-data2.xlsx-Raw_enrichment_results-Unnamed_62
Caption: of the adjusted p-value of each term. See also Figure 8—source data 1 and **Figure 8—source data 2**  Enrichment results of the genes in the consensus module (colored ‘turquoise’)

Genes (405): GDAP1, CENPN, JPH3, TMSB15A, HK1, ASAP1, ESRRA, ANO1, RALGPS1, HES7, DDN, IPO5, UBE2O, UBE3B, TBC1D30, PTPRT, DAGLA, DCC, C2CD5, ZNF575, WNT3, LDHC, RMI1, NELL1, UBOX5, SH3KBP1, ST8SIA5, ZNF239, KCNJ11, NTRK3, STIM1, FBXL20, PDE2A, GLT8D2, ARHGAP36, ENTREP2, SKA3, EEF1A2, RAB22A, JOSD1, ACSL4, ANKRD54, ADAMTS10, PPP1R13B, DCLRE1A, PGAP4, ZFAT, ZNF778, GCAT, TMEM223, VPS51, PTGR3, SMARCA4, CPA4, MIEF1, CDYL2, DCAF4, PFAS, YIPF2, NAGPA, CEP170B, TRPC6, LRRC37A3, ELP3, HERC1, CAMK2G, PRMT5, KLK7, DNM1L, NOPCHAP1, TMEM132C, SHANK3, KLHL42, ECPAS, DUSP26, PPP1R9B, NEFM, PGP, LRRK2, PPM1E, DLK1, KLHL35, SLC38A6, ZNF675, CA4, PCCA, COL27A1, PFKP, PDZD4, NDN, ZNF33A, HAP1, CCDC32, CYP2A6, RTL8C, RBM23, MCM4, SCML2, SLC39A9, ZNF33B, KBTBD7, BCL7A, B3GAT1, ZNF668, ZNF25, ANKRD7, B9D2, TMEM25, TOR1A, DGKH, NHS, CIC, PNMA2, KCTD1, EXOSC6, ADAM12, KIAA0753, FOSB, FAM171A1, MSL3, SYT15B, OLFM4, CTSF, TDRD9, TSPAN9, METTL1, TLK2, NTHL1, UBFD1, SAMD12, LPL, DKK3, SEMA3E, ZNF324, TIMP2, CACUL1, NIPA2, LHB, DCAF10, HTR7, ARMC6, PRR14L, RNF215, CACNG8, PPP1R12C, PCP4, ELAVL1, MAP2K1, ABITRAM, GPHN, FEN1, DLC1, C11orf71, SAMD14, FXYD7, SEC16A, CADM1, SLC4A8, ZSCAN1, ABCB9, UBE2I, GPR173, LAMB1, KCNH6, PLPPR1, ESYT1, TPK1, NOP9, NRIP3, QPCTL, ATP2A2, KRABD4, REX1BD, WNT10B, AKAP10, SKIDA1, CAPN1, GBF1, CCT8, TMEM179, TIGAR, XKR9, CMAS, TMUB2, ARK2C, ULK1, SLC1A6, C17orf100, WIPF2, CST6, AHNAK2, IFT38, TLL2, SLC37A1, LHX2, SPATS2, CHRNA7, ZNF470, TSPYL2, G6PC3, ARMCX1, STN1, PLEKHD1, ADCY1, AMN1, CACNA1B, TMEM121B, PKNOX2, SNAP29, ST13, RHOV, KIF23, GCHFR, ATP1A3, TOM1, ANKRD34C, CDR2, RTL6, NECAB2, SLC25A32, FNDC3A, SLC5A3, SOCS7, PKP3, TLCD3B, PHLPP2, C12orf43, SHOC2, PDE1B, CREB3L3, RBFOX3, RBBP9, RBP4, EDN3, ZSCAN18, ACE, CSTPP1, GNA11, PGAM5, GOT2, RTN4R, PNMA6A, SCARF2, ZNF41, FAM234B, SPINT2, SHC3, RBM18, ABCC8, PRKCG, DPAGT1, RPS6KA5, MAP1S, AVP, TANGO2, KIFC2, UPF2, NDRG4, FBXL14, ZNF425, KPNB1, EBF3, NPTXR, TRIB1, LARP4B, LIPG, GUCY1A2, COX10, MAP1LC3A, DDX28, TRPC5, AZU1, FAM174B, GPR176, APLP2, ST8SIA2, ZDHHC22, ZMYND19, FGF22, TMEM74B, LTBP2, SCEL, KCNQ3, ERC1, ASPDH, ZNF530, DNAJB5, GOLGA7B, RNF41, DGKZ, CBX4, DPY19L2, GLB1L2, XRCC1, NRSN2, FAM156A, VAMP1, ASIC1, VSIG10L, CA7, KIFBP, PTPN3, GRIN2D, GDPGP1, TMEM63C, PMM2, CNTNAP3, ARNT2, PRPSAP1, NOLC1, GRAMD1B, MRPL10, PSMD11, LRP3, TBC1D31, NETO2, CLTC, HNRNPL, L1CAM, KATNB1, DNAJC24, HSPA8, NPM2, TIAM1, ABHD8, C11orf87, KRABD5, ASMTL, ENDOV, ZNF875, CSNK2A2, ADNP2, EGLN2, CSNK1G2, HCN4, NPTN, INHBE, CCAR2, DOC2A, IGLON5, ZNF467, DDA1, TMEM145, ANKS1B, NPTX1, RABGGTA, TMEM65, RRP12, ZMYND11, SMIM10L2B, DBNDD1, PRC1, PPFIA3, OAT, KRT86, DUT, ARIH1, SLC7A4, PLK5, PNMA3, DNAAF2, DHRS13, AFG2B, ARPP19, GALNT16, SLC16A7, ALDH1B1, TULP2, ZNF658, ZFYVE1, VPS35, CAMSAP1, BEX1, PTPRR, MAN1B1, ZWILCH, GABARAPL1, NECAB3, NTN4, GPATCH1, DGKE, CACNG5, GIT1, FBXL19, ADCYAP1, CCNF, REXO1, INHBC, EXOC4, PTGES2, ANKRD42, DNASE1L1, STMN3, NIPSNAP1, WNK3, CCDC87, KPTN, RFK, CDH7, GPR158, RAB6A, USP25, GPRASP1, FBXO34, NOG
Column: elife-70779-fig8-data2.xlsx-Raw_enrichment_results-Unnamed_63
Caption: of the adjusted p-value of each term. See also Figure 8—source data 1 and **Figure 8—source data 2**  Enrichment results of the genes in the consensus module (colored ‘turquoise’)

Paper: PMC9005191 (part 7 of 167)
